Paper: PMC5686394
Source: Rummagene, which extracts columns of genes from supplementary tables. Genes are given as human symbols even where the study used another organism, and not in the table's order.

Column: bsr-37-bsr20170125.nxml--Primer_name
Caption: the cDNA template and corresponding gene-specific primer sets. The primer sequences are shown in **Table 1**  Primer sequencesMDR1MRP1MRP2MRP3MRP4MRP5MRP6MRP9GAPDH
Genes (5): ABCC3 ABCC4 GAPDH ABCC5 ABCC12
